Paper: PMC7385112
Source: Rummagene, which extracts columns of genes from supplementary tables. Genes are given as human symbols even where the study used another organism, and not in the table's order.

Column: 41467_2020_17537_MOESM7_ESM.xlsx-SupplementaryFigure_S5-geneSymbol
Genes (102): STAT6, BATF, EBI3, CD3G, MS4A1, IL17RA, CD1A, USP9Y, PLA2G6, AKT3, PMCH, SMAD2, CD28, CXCL13, CD6, IFNG, TPSAB1, HSD11B1, TNFRSF17, FUT5, CXCL5, RRAD, CSF3R, NCR1, CCL7, IL17A, IDO1, IL26, MS4A2, FLT3LG, CD68, APOE, REPS1, MAF, IL5RA, THBS1, ICOS, BCL2, CD8B, PDCD1, MARCO, ATM, CD8A, BCL6, CTSG, TARP, CD1E, CR2, GZMB, LAIR2, OAS3, CCL17, DOCK9, RORC, SMPD3, CD3E, FOXJ1, CD160, FOXP3, ANP32B, CD38, LAMP3, F13A1, STAT4, CD2, GZMM, PTGDR2, IL12RB2, CMA1, CCL1, SYT17, CCR3, KIT, MME, CD19, CTLA4, NFATC4, IL3RA, CD209, CCL22, HLA-DOB, LTK, GTF3C1, CXCR6, GATA3, MSR1, MPPED1, CD1B, EWSR1, BLK, PRG2, CCR2, IL21R, CSF2, NEFL, FEZ1, ZNF205, CCL13, FPR2, NUP107, PRF1, CHIT1

Column: 41467_2020_17537_MOESM5_ESM.xlsx-Gene_expression_data-Unnamed_0; 41467_2020_17537_MOESM5_ESM.xlsx-Copy_number_data-Unnamed_0
Caption: Differential gene expression analysis using significance analysis of microarrays (SAM)3**2**  Supplementary Data 2
Genes (8): POLR2J3, UQCRHL, HAPLN1, BRCA1, HYI, H2AC20, SOX6, MUCL1

Column: 41467_2020_17537_MOESM5_ESM.xlsx-DNA_methylation_promoter_data-Gene
Caption: Differential gene expression analysis using significance analysis of microarrays (SAM)3**2**  Supplementary Data 2
Genes (6): MUCL1, HAPLN1, UQCRHL, BRCA1, HYI, SOX6
